Paper: PMC12723900
Gene lists read by software from the paper's tables and supplementary files (Rummagene). Names were converted to human gene symbols, whatever the organism studied; row order is not kept.

Column: 13099_2025_782_MOESM1_ESM.docx-5-Intersect_gene_number_of_genes_4
Genes (32): ADORA3, AHSP, ALPL, ATAD3C, AZU1, BRSK1, C1QB, C9orf78, CDT1, CLSPN, COL10A1, DEFA1, DEFA1B, ENAH, ERRFI1, EVA1B, FBXL18, FKBP5, FOXM1, FSD1, GFOD1, GP1BB, HOOK3, HYCC2, IL1R2, LCNL1, LOC101060212, MCRIP1, MINAR1, NOCT, SACK1H, TAMALIN

Column: 13099_2025_782_MOESM1_ESM.docx-6-MFSD11
Genes (31): AUNIP, BRCA2, BRSK1, C9orf78, CD209, CIT, DDR2, DNMT3B, ERRFI1, FOXM1, FUT2, GP1BB, GRHL2, H1-3, HECW2, HOOK3, METRN, METTL16, MYH10, NOCT, NR6A1, PLTP, POLQ, RIMKLA, SACK1H, SH3PXD2B, SLC1A3, SLC7A8, TAMALIN, TMEM238, ZNF429

Column: 13099_2025_782_MOESM1_ESM.docx-6-MPO
Genes (35): ADORA3, ATAD3C, ATP5F1D, C1QB, C9orf78, CDT1, CLSPN, COL10A1, ERRFI1, EVA1B, FKBP5, FSD1, GCOM1, GFOD1, H2AC19, HYCC2, IL1R2, LCNL1, MAP3K9, MCRIP1, NBEAL1, NFKBIB, NOCT, PRDM1, RETN, RIMKLA, RIMS3, S100P, SACK1H, SLC7A5, TAMALIN, TMEM86B, UNC13B, ZBTB16, ZNF429
